Paper: PMC13589940
Source: Rummagene, which extracts columns of genes from supplementary tables. Genes are given as human symbols even where the study used another organism, and not in the table's order.

Column: v1.xml-Table_1-Target
Genes (9): TNFRSF10B, ERBB3, EGFR, CLDN6, ERBB2, FGFR3, PVR, CD276, CEACAM6
